Paper: PMC11778781
Gene lists read by software from the paper's tables and supplementary files (Rummagene). Names were converted to human gene symbols, whatever the organism studied; row order is not kept.

Column: pbio.3002998.s003.xlsx-E3s-human_homologue
Genes (29): ABCF1, ARIH1, ARIH2, BTBD8, BTRC, CAND1, CBLB, DDB1, FANCD2, FANCI, HERC2, HUWE1, ITCH, KCMF1, OTUB1, PSMD7, RNF144A, RNF40, SEL1L, STUB1, TRIM32, TRIP12, UBE3C, UBR2, UBR4, UBR5, USP7, VCP, ZFTRAF1
